Paper: PMC6329809
Gene lists read by software from the paper's tables and supplementary files (Rummagene). Names were converted to human gene symbols, whatever the organism studied; row order is not kept.

Column: 41598_2018_Article_37247.nxml--Target_mRNA
Caption: marker genes was monitored by qPCR as previously described40, using primers listed in Table **1**  qPCR primers used to monitor expression of ER stress-related genesCHOPHSPA5ATF3ATF4CEBPBCHAC1SXBP1UXBP1PDIΒ2MGAPDH
Genes (7): HSPA5 ATF4 CEBPB GAPDH CHAC1 DDIT3 ATF3
